Source: Rummagene, which extracts columns of genes from supplementary tables. Genes are given as human symbols even where the study used another organism, and not in the table's order.

Genes (43): CADPS, EVX2, FAT4, FEZF2, FGF10, FIGN, FOXG1, FZD10, FZD8, GRB10, GRM7, HHIP, ISL1, KLHL14, KRT19, LHX1, LHX9, LRRTM1, LRRTM3, MAP4K3, MCF2L, MPPED2, NKX6-1, PRDM13, PRKD1, RAB3C, RAX, RIBC2, SIM1, SIX3, SLC6A5, SLC9A2, SMAD7, SOX17, ST8SIA2, TBR1, TENM4, TLX1, TLX2, TLX3, VAX1, VWC2, ZIC4
Column: Table1.XLSX-Sheet1-gene
Caption: Click here for additional data file

Paper: PMC8637324
